Paper: PMC11830100
Source: Rummagene, which extracts columns of genes from supplementary tables. Genes are given as human symbols even where the study used another organism, and not in the table's order.

Column: 42003_2025_7695_MOESM5_ESM.xlsx-KDM5C_up-Symbol_x; 42003_2025_7695_MOESM5_ESM.xlsx-KDM5C_up-ENSEMBL; 42003_2025_7695_MOESM5_ESM.xlsx-KDM5C_up-Symbol_y
Genes (65): TMEM171, N4BP2, KCTD11, DMC1, KREMEN2, DPYSL4, IGFBP1, RASGEF1B, CXCR4, JAG2, ALPK2, TYMP, ASB4, AMPH, PTCHD4, VGF, DCLK1, ABCA3, TMEM216, RELL2, ABCC9, PBX4, PTHLH, LCP1, CCL20, MYH13, CELSR3, ROPN1, POU5F1, SLC2A9, SEMA3B, PHETA2, ECHDC3, CARD11, JUP, HLF, PTPRD, GABRB3, F12, EML5, NUDT8, SLITRK2, LACC1, GJC2, PTGES, PCSK6, CTXN1, DENND2D, F3, SKAP1, EPHA6, NFKBID, TMEM52B, CRABP2, PODXL2, KRT79, DUSP9, KRTAP2-3, CA13, IGSF9, DTNA, QRFPR, AFF2, SHISA2, BTBD19

Column: 42003_2025_7695_MOESM5_ESM.xlsx-KDM5C_down-Symbol_x; 42003_2025_7695_MOESM5_ESM.xlsx-KDM5C_down-ENSEMBL; 42003_2025_7695_MOESM5_ESM.xlsx-KDM5C_down-Symbol_y
Genes (76): ATF1, SLC38A5, IFITM10, WNT3, SFMBT2, KDM5C, ANPEP, KRT18, APBB1, EIF4E3, PCLAF, SUOX, RAB3IL1, TRO, PLAAT4, MYLK, IFIT1, NRGN, SLC9A7, TSPAN6, CCNJL, PCDHB2, SLC25A42, SP6, FAM117A, CYB5A, TSPAN15, SDSL, UNC5CL, CALCOCO2, PRMT2IP, OASL, ACBD7, PLAAT3, EEIG2, FBXO44, LRCH2, PLCH1, G0S2, ATP10A, IGFBP6, ARMC7, SCRN2, HPSE, EEPD1, HOXB6, ZNF483, SPEF2, DUSP6, FAM167A, HOXB8, HOXB3, CNRIP1, SNPH, PHLDA1, MME, HYKK, ASAP3, FOXA2, GPRASP2, KCNMB4, MALL, S100A2, SAXO6, ASRGL1, TMEM106C, WHRN, BTBD6, ACSF2, FICD, DLG4, GAB1, VWA5A, HOXB2, KIF7, LYPD1

Column: 42003_2025_7695_MOESM5_ESM.xlsx-KDM5D_up-Symbol_x; 42003_2025_7695_MOESM5_ESM.xlsx-KDM5D_up-ENSEMBL; 42003_2025_7695_MOESM5_ESM.xlsx-KDM5D_up-Symbol_y
Genes (71): BRINP1, KLF4, IDUA, SLC8A1, C3orf18, PLEKHA4, TLR4, SPTB, SYNC, PCED1B, PPP1R3E, ZNF570, MAP3K9, CAMK1D, FRMD4A, FOSB, PTGER2, GSN, WNT5A, ABCC3, EVC2, SPINT1, LYPD1, PTPRN2, PTK7, AHDC1, MDGA1, VCAM1, SLC48A1, OASL, DLG4, APBB1, NAGLU, STRA6, FIBCD1, SCG5, ANPEP, FAH, IFI27L2, NECTIN1, SLC37A2, TMCC3, IFI44, DNASE2, NPTXR, PORCN, PNPLA3, CGB7, GRK3, SPTBN5, EFEMP2, ADGRF4, PLXNA2, FUCA1, DOCK4, PGF, VSIR, CNTN6, SDR42E1, GPRC5C, TRANK1, PLPP3, SEMA3F, ZNF841, IFI44L, ABTB3, TBX3, SFMBT2, ZNF792, FOXC2, GDPD5

Column: 42003_2025_7695_MOESM5_ESM.xlsx-KDM5D_down-Symbol_x; 42003_2025_7695_MOESM5_ESM.xlsx-KDM5D_down-ENSEMBL; 42003_2025_7695_MOESM5_ESM.xlsx-KDM5D_down-Symbol_y
Genes (30): EDN2, ARFGEF3, BMPR1B, ICOSLG, ZNF695, GPR155, EPHA6, NLRP1, CAMSAP3, L3MBTL4, FGFR3, RAB31, PDE4A, EPB41L3, HSPH1, PDGFRB, SERPINA6, CYFIP2, DENND2D, TCAP, CNR1, SDC2, VXN, TMEM68, TMEFF2, HSPA1A, GPR132, ADAMTS2, SEC11C, TMEM81

Column: 42003_2025_7695_MOESM5_ESM.xlsx-doubleKO_up-ENSEMBL; 42003_2025_7695_MOESM5_ESM.xlsx-doubleKO_up-Symbol
Genes (31): TMIE, HLF, KRT79, ALPK2, ABCC2, KBTBD11, HHAT, BTBD19, BRME1, KCTD11, SPNS3, MYH13, CPEB1, PDLIM4, MATN2, KREMEN2, AIF1L, COBLL1, ANXA10, BTG2, RYR3, PTGS1, ITGB8, CRABP2, SYNPO, PPP1R3B, RNF227, CYP2E1, PCED1A, KLHDC7A, ADTRP

Column: 42003_2025_7695_MOESM5_ESM.xlsx-doubleKO_down-ENSEMBL; 42003_2025_7695_MOESM5_ESM.xlsx-doubleKO_down-Symbol
Genes (8): EREG, ANTXR1, AHDC1, CCDC80, LMO4, MME, RTL3, G0S2
